Gene lists read by software from the paper's tables and supplementary files (Rummagene). Names were converted to human gene symbols, whatever the organism studied; row order is not kept.

Genes (6): PTPRC, CD19, CD4, SDC1, CD8A, CD14
Column: DataSheet1.docx-1-Antibody
Caption: Click here for additional data file

Paper: PMC9442045
